Source: Rummagene, which extracts columns of genes from supplementary tables. Genes are given as human symbols even where the study used another organism, and not in the table's order.

Genes (2044): MFN1, GNAS, L1CAM, DCTN6, MAPKAPK2, RBM24, ACTBL2, FHL2, FER1L5, CHID1, GFPT1, SERINC1, EVPL, HYDIN, TOR1AIP2, AFDN, TIGD7, MCFD2, CLHC1, NCAM2, DDX46, VPS53, TOMM20, COX20, PECAM1, FGGY, KATNIP, RRAGC, LYRM9, GMPPB, HINT3, GAPVD1, MAP3K19, CFAP45, PRPSAP1, DACT1, HMGN4, LIPE, NAV3, CEP68, UBE2D3, DGKZ, MKNK1, DNAJB11, PES1, BAG3, TPM3, IGFN1, ARMC1, RRAGA, COL4A6, LPIN1, COL6A6, HECTD3, HSPA1L, CREBRF, KIAA0319, AGO1, SMTNL2, CCNE1, HMCN2, TAF15, TNC, HBZ, PCBP4, CTSK, SH3KBP1, EBF4, ACE2, HELZ2, RBM25, RILP, KLHL21, CROCC, POTEA, FYRD1, ARHGAP17, ACAT2, POLB, DNAJB5, FERMT1, MED13L, AQP4, TARS2, FRG1, WDFY1, MICU1, SERPINA4, SNF8, MIS18BP1, PGM2L1, PWP1, CA6, CD34, DHCR24, MOGS, SLC29A1, UBE2O, PTER, H2AX, BCCIP, CENPF, PFKFB2, ZNF83, NACA2, TAOK1, PM20D2, TMEM33, SEMG2, BRPF3, RTEL1, SCAF4, CMA1, LETMD1, LRGUK, PBDC1, YOD1, EMILIN3, COL15A1, THTPA, COL5A1, TMED4, CCDC90B, PAK1, BROX, PABPN1, DCLK1, RBFOX1, NME8, TAB1, BOLA3, SDSL, ABCA5, THUMPD1, VASP, SYNE2, GTF3C1, CHRND, METTL13, DLL1, ZNF646, PPP1R14A, DZIP1, TPM4, NFIA, ZNRF2, CTBP1, DPAGT1, PLA2G4C, FAF1, LAMB2, PCDH12, GORASP2, COPS7B, CENPE, NACA, GNAO1, LHPP, ARHGEF7, SAA4, TRIM7, CDRT15L2, JAGN1, RAP1GDS1, UBXN6, CEP128, PIP4K2A, IFT172, MUCL1, FNDC3A, THRAP3, LRRCC1, MLLT6, MYO1A, USP10, COA5, ARFIP1, SNW1, AASS, GJB6, CIT, CD99L2, CAMK2G, ALDH1A3, GUF1, COL4A1, GEMIN5, ERC2, TTC9, LRRC43, POGLUT2, AK9, LARS2, CSNK2B, GMPPA, RANBP2, PGGT1B, HIRA, CCDC134, DZIP1L, FBXO3, EIF4G3, RUSF1, FHDC1, CDK5RAP2, DNAJC16, NISCH, OTUB2, MMP28, RPA3, ZBED1, PPP2R5E, GARIN1B, CMAS, PPFIA1, GLTP, AGRN, PPTC7, CEP290, UQCC3, PML, PATL1, SAE1, RAB5C, FAU, DSE, CTF1, JAKMIP3, TATDN3, AREL1, SCFD2, TRMT10C, FNDC1, NKPD1, RAB3GAP2, COX8A, PLPP7, COX6A1, BAIAP2L1, C3orf70, ATL2, SEL1L3, TBC1D12, THNSL2, TMEM245, CDK5, NCLN, CCDC171, TMCO1, FBXO38, MAP1S, TOMM34, HTATIP2, LMOD1, STX17, SENP3, L3HYPDH, CYP4X1, CSK, RAD50, CCNY, B3GALNT2, CRACR2A, MFAP2, ZNF217, TERF2IP, CPEB2, MRC1, SNX1, NDUFB2, NMNAT1, CGN, TRAPPC6B, SFXN3, CCDC61, AMZ2, CLINT1, PPIAL4A, ACBD3, HIP1R, LSM14B, EIF2B5, NIPSNAP1, EEPD1, HMBS, CMC4, MRPL42, STARD10, SUMO2, SMARCC2, RP2, AASDHPPT, EPN1, CRMP1, U2AF1, NT5DC1, UBE2D1, SIGLEC1, PSMF1, CYRIA, PCDHGA10, SLC25A10, ALK, SERPINH1, WDR37, GPT2, UBE3C, CEP95, MEF2A, ADAMTS18, CAMLG, FHIP2A, CCDC57, NSL1, RPL35A, POLR2M, LAMP1, MAGOHB, GGPS1, KIF7, C8G, CHMP4A, PEPD, ZC3HAV1, DPP7, PLEKHH3, EIF3M, OGDHL, TNPO2, ATP12A, NTAQ1, MCRS1, TEK, KHK, KRT26, AP3B1, MYBPHL, FAM186B, SDHAF3, RER1, C7, AHSP, EIF2B2, USP2, RADX, LAMB1, PRPH, KIF17, NUP62, RCC2, BSCL2, CORO7, LSM8, PSIP1, NID1, RAB3D, ABCF3, CTDNEP1, PPP6R1, TRA2B, CARNS1, VTI1A, MBNL1, RAD54L2, SEC23IP, RBM42, CPED1, LMNB2, ILKAP, SCMH1, HSBP1L1, EEFSEC, KYAT1, GIT2, MNT, CDKN1B, ASTN1, C12orf57, HCFC1, PRNP, PEX26, LSM1, GMPR2, PARG, MTHFD1L, RSRC2, CNTN2, NUP54, PCNA, SNAP29, CCDC93, UROD, MYBBP1A, NDUFAF8, RBM39, HNRNPCL1, KLHL24, CCDC88C, PGM3, RAB15, MYCBP, PURB, PCM1, BPNT1, LDHAL6A, FIRRM, CWC15, HDAC4, UTP25, EFEMP2, ACSL4, PRPF6, NDUFAF7, PEF1, BCOR, TPR, INA, STAU2, RPL3, GGA2, REV3L, PRPF19, SYAP1, ANKLE2, TMEM41B, BTBD3, CLASP2, STX18, PC, SF3B1, SMIM12, CYLD, INPP5D, ERMP1, LIG4, CC2D1B, YTHDF1, FOXF1, APIP, SETD3, TEX55, CNP, ASB1, EVPLL, GNAL, FOLR2, EXOC8, ADAD2, DOCK5, CCDC170, DHRS11, TOMM6, CBR4, ANO6, RIF1, POP7, LEMD2, MRPL30, CTIF, DRC12, UBR1, CAVIN3, TBC1D15, COMMD10, UVRAG, BOLA1, SLC71A1, COLGALT2, NUDC, CTNNBIP1, HERC4, OSBPL9, YWHAE, MMP21, RANGAP1, ATP6V1H, DMTN, MLLT10, SRA1, SLC27A1, DHCR7, NHEJ1, ABLIM2, ALKBH3, TMEM131, SPG7, GNAI1, SNX5, CEP83, BRCA2, PHKG2, AP3S1, R3HCC1, AIP, MED12L, ADISSP, GRK6, MINK1, SEPHS2, EPB41L3, CTPS1, FAM90A1, TECTA, HBS1L, PLS1, NARS2, PI4K2B, ASPM, CHMP2A, ECHDC2, DGKI, LARP4B, CMIP, XPO7, CYP8B1, TACC2, IQSEC3, CACNA1C, ARHGEF37, GET4, KLHL22, MTM1, GYS2, SRCAP, SF3A2, PPID, NEUROG3, EIF4E3, TCERG1, IRF8, ZSCAN5C, SMARCC1, VPS4B, CDYL, KHDRBS1, ACTL6A, MYH7B, SSR3, SORBS2, WWC3, DHRS12, DDIAS, DMXL1, ITGB3, LGALS4, BRCC3, RBM20, OTUD4, SAP18, HMGN5, UQCC6, ALG5, RABGEF1, VWA1, SVOPL, LACTB2, CCDC40, MFF, IL10RB, PRMT1, CELF1, CENPV, GJA10, IST1, TLR9, DPP6, ACACA, SCRN2, SGPL1, ARID4B, SSRP1, TES, STK38L, ZMPSTE24, AKT1, PIEZO1, PIGK, RAB5IF, WASHC5, RYR1, MVP, GANC, NUDT10, SNX27, ANKRD36C, TRIM25, PHYKPL, CD99, BASP1, ZNF629, ANK2, CD48, FEM1A, AKAP9, NUDT9, PABPC1L, SELENOO, VEZF1, RNF40, ILDR1, DSG2, TMCC1, SMC3, FANCI, CMC2, ITGB1BP2, SF3B2, ZNF326, RBM12B, FKBP8, C18orf32, ASB2, SLC39A9, SBF1, GBP4, LRRC14B, CNTFR, NAA10, NOMO1, FAM114A2, CDH1, DDX50, ICMT, SERPINB9, DNAJB6, C1R, CFAP97D1, PHYH, UBR3, SLTM, NUB1, ANKRD28, CHRNB3, FUT8, SEC16A, SIRAL1, HLCS, MTFR1L, MORC3, LCMT1, OTUD6B, CYB5A, PRR33, FBL, DDRGK1, CCS, AKR1D1, CCDC92, ARHGAP18, PLXNB1, PSME3IP1, NT5C2, CFAP184, FGD4, PPOX, LDHAL6B, SMS, HMOX1, DHTKD1, FBXL3, GPR179, TRPT1, KCMF1, PDZD8, EHD3, UBE2D4, MSL1, C16orf96, TMX1, SSR1, CHMP2B, SEC13, RAB9B, LRRFIP2, RPL18A, CMC1, CCDC62, NUDCD3, CHD3, RPF2, ERLIN1, AMBP, RABGAP1, UBR2, CNGB1, MROH2B, KIF27, STRBP, LARP1B, COL4A3, SMIM13, LIMCH1, HKDC1, SCN2A, LRRFIP1, TPD52L1, RPS6KA2, LMNTD2, RPL29, RAB26, SLC25A24, AMMECR1L, LRRC31, CLTA, TMX2, CCDC22, PCDHA5, PEX19, STX7, MRPS30, CCDC9, SCAMP4, PRKN, TOMM7, PDK3, TASOR2, TMPO, GRIA1, LIMA1, PCNP, MRPL3, MRPL2, LEKR1, TNS2, BAZ2B, PCDHGA6, PPM1G, AOX1, MYOC, EDC4, TACR2, H2BC1, PXN, FN3KRP, AKT2, DHX40, PIAS4, HSPA1A, MYO7A, MICOS13, MFAP4, AKR1B15, ADGRV1, FUNDC1, SERF2, ARMC8, FAM120A, FLII, TSG101, MUC16, DSC2, PFDN1, NDUFAF1, GNG5, DNAJC3, ATXN2L, NKTR, SNRPF, MCM7, ANO1, GBA2, LMOD2, SEC62, CSRP2, VWA8, BOP1, ENPP4, THYN1, RB1CC1, ANKRD50, SUGP2, XRN2, ATG2B, AFG1L, BAG2, CST3, SLC44A2, HIGD2A, GCFC2, CNOT4, MTR, PET117, CDK11A, CYP2D6, MAP4, GEM, MRNIP, GOLGB1, USP9X, G6PD, NUP133, LRPAP1, ANOS1, KLC1, GOLGA4, WIPI1, S100A16, ATP6V0A1, CHRNA9, CILP, PRPF40A, GPC1, TBC1D5, DGAT2, PCMTD1, AVEN, LSM7, ADGRB3, AKAP17A, SNRPC, FAN1, CHMP7, ALDH3A1, BST2, ALDOB, FMO3, SPATS2L, NEBL, TRAPPC11, TBCC, GRK2, DAZAP1, RAB3GAP1, PRKAG3, BCKDHA, SRSF2, CIBAR1, ATF1, GAR1, MRPL33, ZFYVE16, BUB3, BCDIN3D, MAGT1, NBAS, MAPK8, NOSTRIN, RPL36A, TIMM8B, FUS, ZBTB9, DYNLT1, CDC37L1, FASTKD2, GPR50, HMOX2, BCAN, BAZ1A, ALYREF, NUCB1, ABCB8, FBN1, CCDC47, SUMO1, FBXW10B, PPM1B, CIAO3, CHGB, ANKMY2, VTA1, ATG9A, SH2D4B, TOR1AIP1, PABPC4L, DHPS, GLG1, AHSA1, SLC3A2, MTHFS, UAP1, STRN, ANKIB1, CISD2, KLB, ABCC9, DIP2A, ITGA7, CCAR2, RNF170, STARD7, C19orf25, APOM, GATC, CLEC11A, COL16A1, MT1A, CRBN, SART1, CKAP5, HLA-A, HYPK, CATSPER4, SPPL2A, OSBPL6, CLGN, DARS2, CFAP73, BIRC2, PHF21B, MAP3K4, UBFD1, GNA12, GSTT2, SERPINF2, FBXO33, SLIT3, CETN1, TCEA3, UBL4A, TBCE, EXOG, WFS1, CPNE1, EIF3G, ARHGEF6, THBS3, MRPL34, KDSR, EIF4E, SRSF10, MAT1A, SNAP23, TLN2, PLBD2, TMED2, ERO1A, USP24, FXR1, LRP1, MGMT, CFAP65, CAPG, GOSR2, MME, PELP1, HNRNPM, COMP, XRRA1, ADO, PEG3, ARHGEF12, DNAAF19, PITPNA, HCFC2, CDC34, ATL1, KCNS1, BIRC6, MAP2K4, SLC16A3, IFNG, PELO, EMP3, MYORG, GOLPH3, IQCH, TCIRG1, COPE, RRM2B, ERH, DCPS, DGUOK, AUP1, JCAD, PGLS, MTOR, BTN2A1, PDZD7, DYNC1I1, ATP5MC1, CYBRD1, ADCY9, SACK1H, SDF2, ARHGAP10, CNTLN, NRBP1, USP11, AP1B1, PRSS12, SULT1A4, CLMN, TRIP6, CD47, G3BP2, STAT5A, UBE2V1, UBXN4, KAZN, HBE1, TP53RK, RRP1, SZRD1, DCAF7, AZIN2, HOMER3, VPS35L, HEATR1, NUP93, PSME4, CFAP47, RBM48, DIP2C, HSPG2, PTPN1, LIN7A, DUSP26, MACF1, AAK1, DYNC2LI1, APOH, ABCD3, RNF5, DNHD1, ARFGEF3, TBC1D24, ARFGEF2, LRRC59, PRKAB1, CSGALNACT1, ACYP1, SLC2A5, PLEKHA1, TUBB8, DDTL, SYCP1, ABCB5, TAMM41, ATAD1, IL40, PPP1R1B, UBE2G1, POLR2K, AHRR, RGL3, SEC63, EPHX2, MECP2, NASP, ERGIC1, REPIN1, APC2, CHCHD7, ESS2, CEP152, TMEM230, LAMA3, CENPQ, BICD2, HMGN2, RPL10L, INTS13, RGS22, EMC10, PICALM, RABGGTB, ESF1, ANP32A, CHD2, CERS1, CENPA, EIF3H, TSLIG3B, DDX31, SNX18, HABP4, YIF1B, SDE2, FCER1A, WWP1, UBA3, IGFBP6, TMEM160, CISD3, MSI1, ISCU, LMO7, TMEM182, EIF4E1B, ARPC1A, ARMCX2, LRRC39, CEP131, FRMD1, LSM4, ITGA6, POLD1, SUPV3L1, CCDC25, FBLL1, CNDP2, ATE1, STARD9, BCAT1, LRRC9, NFIB, NOLC1, PDE12, GMPS, GRHL1, RNF125, HAT1, RBM3, NDUFAF5, PDCD6, ALG11, TRIM63, GDPD1, POLK, UXT, QNG1, PADI1, DNAJC7, CFP, RALB, ZNHIT6, WDR87, CCAR1, SNRPB2, NUFIP2, YTHDF3, LAMC1, AIG1, CALML3, NCK1, ARLN, TRIM24, ZNF638, AKT1S1, MT-CO3, UNC13A, AGPAT5, HNRNPA1L2, CFAP53, BAG1, HOOK2, NLRP12, KPNA5, ADH1A, HMGCLL1, ALDH16A1, EIF4EBP1, FXR2, RABL6, LANCL2, GNL1, FNTA, SF1, ATP5MGL, ITGA1, MRPS12, UBQLN1, MXRA7, CEP41, NFIX, NDUFC1, TIGD5, SRRM2, HACL2, SNRPA, PRRC1, TIA1, DNM1, GIMAP4, HIF1AN, CCDC141, ANAPC10, ATXN2, PREPL, DHX36, SNX6, POLR2H, SNX12, DYRK1A, DDN, HLA-DPA1, LARP1, ABCC8, RBM17, CATSPERD, DHRS7C, ADAMTS4, AMOTL1, PRUNE1, SEH1L, LRSAM1, EMC3, PLEKHD1, PRKAR2B, ALKBH8, ARFGAP2, MYOZ3, BZW1, NOAZFP, CD93, CCDC198, KCNAB1, PPP1R12A, TRMU, ATP6V1F, YAP1, LRRC2, STMN2, ZNF207, CCDC88B, GUSB, UFC1, DCUN1D1, PARP14, CNOT12, TAPT1, TRIR, FAF2, PSMG1, SERPINA5, ADK, PPCS, CA4, APOL3, FNTB, TM9SF4, PPP1R3D, MAGI3, ISX, HLA-C, SFXN4, CD5L, CHORDC1, FMOD, SERPINA2, MTMR6, LSM6, CNTROB, PF4V1, KIAA1217, IGSF22, GPN1, ATXN1L, BMP15, AHNAK2, HNRNPLL, CFD, HOMER2, GTF2IRD2, TPPP2, CAP1, COPA, SRF, RIN3, DNAJC8, ARIH1, DMTF1, WDR82, PLA2G12A, MAPK9, MBLAC2, COL26A1, AHCYL1, LAMP2, NEGR1, PIP4K2C, IFNB1, BPNT2, KRT24, MSRB3, MAGEB2, CRYZL1, SPAG7, CIMIP5, CPEB3, PIGT, ASPN, AP1S3, PLRG1, STXBP6, FRMD3, CDK3, LMNB1, FAM135A, SNRNP70, RAB1A, HLA-B, KHSRP, MTRF1L, CCDC73, MAPK8IP3, AKAP1, RFK, GTPBP1, RPS27, GUCY1A2, SMG6, TMEM97, HERC1, HNRNPUL2, RGL2, GNA11, RDH14, BCO2, VPS13A, FSIP2, COX15, IFNW1, UACA, BABAM2, RFTN1, MAPK3, HTATSF1, RBCK1, SNRPD2, CCDC66, SAG, TMX3, VAMP2, BTAF1, ARAF, NUDT19, UBAP2, RAB4A, METAP1, CBX1, SYNPR, GIGYF2, SPECC1L, HDDC2, POLR2E, SMC1A, SLC25A15, CCDC43, DOCK3, ODAD3, RANBP3, SNCG, PSMA8, PAIP1, KIF5C, TM9SF3, POLE3, MYO3A, NUP205, PLEKHF1, SCO2, TSLIG3A, SMYD2, DDX42, ENAH, MRPL51, ANO2, ERMAP, TIAL1, MYO1B, CAST, ARIH2, COA4, KCNH3, CADPS2, MLST8, MCF2L, FAM185A, RWDD4, POFUT3, EXOC2, BSN, MOCS2, NUDT16, IGLL1, PPIE, MT-ND3, KLC2, AOC2, MYLK3, PALM2AKAP2, TPD52, GATM, PLGLB2, RSPH1, ARHGEF10L, BNIP3, GGACT, PPP2R3A, EIF1B, GALNT12, ZNF648, FEZ2, FLNA, GOLIM4, NAPG, COL5A2, HCCS, PTGR1, MTERF4, STAU1, MAPKAPK3, PLAGL2, RPL3L, PODXL, KDM1B, GNA13, CSNK2A1, DRG1, SUSD1, DPYSL5, ATXN7, CEP89, MMGT1, UBAP2L, EIF2B3, ADPRH, BCLAF1, ABCF1, SACK1D, NXPE3, CCDC50, CYSTM1, COX17, NKAPD1, CCDC125, TFIP11, NIF3L1, PCLO, PON1, UQCR11, COX7B, SUN1, PSMD5, HLA-DRB1, MEMO1, HDHD3, SORBS3, C6orf163, ZYG11B, ARHGEF28, HIF3A, POSTN, WARS2, TOMM5, LY75, RBKS, C10orf71, KPNA1, VCPIP1, RPL36AL, VPS51, LYRM4, MAP9, ATXN10, TRIAP1, SUGT1, ACVR1B, DNAJA1, BBC3, MT-ND6, CCDC9B, NEK8, PTMS, SART3, TJP1, CHCHD5, AXDND1, NHERF2, MMP16, CCPG1, ATP6V1C1, ATP11C, DNAH5, CYP27A1, CACNB3, GFOD1, FYB1, RPL13A, KIF1A, SNRNP200, CYP2C9, NGLY1, IMMT, SDHAF4, CHPF2, RHOC, MON2, BTRC, ERBB3, CPSF6, RPTOR, EHBP1L1, CNOT1, PCTP, DNAJB1, HAAO, LAMA1, PYM1, APOL2, TSPAN8, CDKL5, CDH5, TGFB1I1, SPEG, SLC16A1, MCM8, RPL36, SSB, ROBO3, DLC1, IGFBP5, NOP58, HNRNPUL1, LRRC40, SUGCT, HS1BP3, PFKFB1, PPP3CC, HNRNPC, XPNPEP3, MAP1B, AP1M1, MAP3K3, TRIM32, H2AC21, KANK3, COA7, RPS6KA1, KBTBD12, TTC38, SRP68, DNAJB2, MAPKAPK5, ADI1, SCRIB, STMN1, HOMER1, BANF2, CORO1C, HDDC3, C6, CNIH4, DHX30, CALCOCO2, POLR2B, KLHL27, CUX2, TIAM1, SELENOS, LILRB1, CAPN7, PEX1, SLC25A46, QKI, USP48, SYNJ2BP, VPS36, NID2, GNPAT, PPT1, OPA3, SERPINA6, ART1, SF3B5, IRGQ, TOM1L2, CTNND1, CASTOR2, ATP6V1G1, TSTD1, POTEF, TMT1B, PSMG3, DSG3, PRPSAP2, CTNNA1, STK38, MOB1A, CHMP1B, ATG7, FBXO30, PACSIN2, KIF15, CARS2, DDX20, LCN10, TAGLN3, CEP85L, FDX1, GTF2I, KRT84, EMCN, HSPA12A, NAA30, KIAA1671, RPL34, RRS1, SOD3, IRS4, RILPL1, EFCAB13, GUCY2D, LSM12, PLVAP, C2orf69, BECN1, ABRA, CLASP1, PPM1F, GFAP, GABRB1, GC, SEC61A1, ECHDC1, CFAP298, UBA6, APOO, PPP6C, PTP4A1, MMRN2, ERMN, MIB2, REEP1, CXorf38, COL22A1, OBSL1, RAE1, FMR1, GSK3A, DHX29, LRG1, TWF1, CLTCL1, SLC20A2, GALT, ITIH5, YWHAH, TBC1D2, DNAJB12, SRSF7, SETX, CYTH1, PKLR, EBP, HEXB, EIF1, ARPIN, EEF2K, FDFT1, SH2D3C, TMSB10, REXO2, ANO10, TRA2A, NLRC4, GDPD4, INPPL1, ALPK3, EXOC4, SPTBN2, HSPA12B, C19orf47, CD55, RETREG1, SLC35F6, IGSF9B, ST7, RUNX1, CIAO1, XRN1, FREM2, LUC7L2, ARL8A, PARS2, MYLK, DIS3L, WDTC1, NCK2, RNF181, USP7, WDR13, HOXB8, GALNT10, PFDN6, CCDC60, C1orf198, FLYWCH2, NEK6, DCAF8L1, HSDL1, NTMT1, ATP13A1, CYFIP1, PPME1, TMUB1, DVL1, IMPDH1, PTRH2, KNL1, FITM2, PDK1, FBXO40, CEP350, SRPRA, CMTR1, CBLL1, TANGO2, CORO1B, PCOLCE, CPPED1, SEL1L, KIF4B, SLC25A13, TMED1, ADCK2, PCIF1, ASB10, CC2D1A, GLRX3, AQP1, ALPK2, SNRPB, GSK3B, HACD3, CECR2, CLCC1, TMEM263, IGBP1, SNX9, SEMG1, OR7C1, VAMP3, ZFC3H1, ABCA13, CHTOP, ALDH1A2, BAG5, PFKP, NCAPD3, CBFB, IGF2R, CHMP1A, CLPTM1, PITPNB, DPP9, NAPRT, TBCEL, ADIPOQ, ADHFE1, TRMT1, TIGAR, AGR3, EIF3I, EPS15L1, ACTR1B, NDUFA1, TIMM10B, RBBP7, P4HA1, PARL, BAZ2A, ITSN1, MAP1A, CCDC13, STAMBP, HNRNPF, NUBP1, HMGA1, ATP2B2, PTPN11, ATP6V1B1, MYH10, SORD, KLRG2, FKBP9, KIF1B, DCAF11, CCDC191, HSPA4L, RGN, MASTL, TMPRSS13, RABL3, ATRX, SPATA20, FSTL4, DLEC1, ABCC12, CHCHD10, ACACB, MOB2, SRP14, DEUP1, ODAD4, MITF, STRN3, EIF4EBP2, CIAPIN1, GIT1, PIK3CA, DUS3L, KATNAL2, AXIN1, TUBB1, DCAF8, GABARAP, TRIM55, DLG1, SYTL4, CEP170B, SRP72, PDE4D, USE1, GSPT2, RECQL, ASMTL, MTMR14, RPS3A, PSMD8, PROB1, TLR7, DICER1, STAG3, DCUN1D2, CCDC122, NR5A2, PDLIM2, AKAP6, OSBPL3, HSPBP1, SH3GLB2, DECR2, LRRK2, PHF5A, IFITM3, MAP1LC3A, ESAM, JAM3, SCAMP1, CCDC177, DDX21, KPNA6, IPO8, KLF5, TFG, PMF1, CHCHD1, PDE6A, SMTN, LBR, FYTTD1, THNSL1, HAX1, ANKRD20A1, GBP1, AR, ABCF2, PRRC2A, OBSCN, UPF1, SACM1L, CA14, SYNE3, DYNLL1, SNUPN, TBL2, DFFA, PLCD3, BABAM1, H1-1, SHC1, NFIC, TDRD15, PTMA, SPARC, PKIA, TCOF1, PDCD10, TMTC3, CDHR1, SHOC2, LTBP4, RNF114, BRS3, HMCN1, CCDC6, PDCL3, MAP2K7, TIPRL, CLTB, GSS, GATB, ADSS2, CNOT10, ACOT11, TAX1BP3, EXOSC6, AMPH, GGT5, GTPBP6, LAGE3, C11orf68, BCKDHB, KLHDC3, ANKRD6, LAMA4, SEPHS1, ARPP19, CPSF7, SEC24B, APOL5, DRG2, DIAPH2, PPP2CB, LRCH3, ELMOD2, NCOR1, MRM3, TKFC, GUCY2F, TMEM201, VPS37C, EGFLAM, PTRHD1, SIK3, AMOT, CLCN7, ABRAXAS2, AGO3, CAPRIN2, ALG9, RASA4B, PIKFYVE, SHANK2, TNPO3, NOS1, CMPK2, F8, USF3, SULT1A3, GALP, MOB4, ZC3H15, LCLAT1, SRSF4, CNN2, TRIM51, THAP4, MSS51, CYBC1, RWDD1, EPPK1, MRPL38, DMPK, CRIP1, TUBG1, SMTNL1, CALB1, CNTN4, ARHGAP40, PCDHGB7, EFTUD2, AAR2, FAM194C, DIP2B, MRPS2, STX12, ATG4C, HPR, TEX264, DLGAP5, EGLN1, LIAS, PHYHD1, NOP56, RYR2, EXOC3L4, UBE2F, F2, RPL37, FMN1, BMPR2, MYO18B, POTEE, LDAF1, FBXO6, TATDN1, ACSF3, SERPINB2, RCL1, PTDSS2, DOLPP1, C6orf120, CTSA, ATP4A, KIF3A, NUP155, HMGN3, CHI3L1, SMYD5, EIPR1, STAM, GHDC, RBM14, KRTAP15-1, ABHD5, MIEN1, AP3D1, EPS15, RABGGTA, RAB33B, XPO4, NMT1, COL5A3, KALRN, ZNF706, ATP8B2, NPTN, GK3, COL28A1, PEX14, CAMK1G, POTEI, POLN, UBQLN4, ROCK2, GCAT, CRYL1, OXR1, SMAD1, CTNNB1, DIAPH1, NPDC1, RSPO3, FILIP1, CLNS1A, FABP7, DYNC1LI2, ANKHD1, CTU1, CTAGE4, GSE1, SACK1C, BCAS3, MAT2B, U2AF2, FGF1, SRM, PHLDB1, FOXM1, ARL6IP1, ITSN2
Column: JCSM-8-5-s001.xlsx-ProteinList-5431-Unnamed_2
Caption: Legend X: Present Compiled Skeletal Muscle Proteome  Click here for additional data file

Genes (36): MAP4, EIF4E, LMO7, MVP, BAG3, CAMK2G, ANK2, NR5A2, DPP6, EPB41L3, FLNA, OBSCN, TPM3, NCLN, SPEG, FXR1, TPM4, DDIAS, LEKR1, LMNB2, BCKDHA, YWHAH, YWHAE, TCIRG1, CCDC90B, IMMT, RYR1, CLASP2, SMTNL1, SMTNL2, MACF1, SMTN, TMED2, SUN1, ABCF1, PLEKHA1
Column: JCSM-8-5-s001.xlsx-ProteinListNOnextProtID-Unnamed_2
Caption: Legend X: Present Compiled Skeletal Muscle Proteome  Click here for additional data file

Paper: PMC5326819
